Paper: PMC7217345
Gene lists read by software from the paper's tables and supplementary files (Rummagene). Names were converted to human gene symbols, whatever the organism studied; row order is not kept.

Column: mmc9.xlsx-Sheet1-Gene_Name
Caption: Supplementary Table S8
Genes (66): AKT1, AKT2, ALK, APC, AR, ARID1A, ARID2, ATM, ATR, AXIN1, AXIN2, BARD1, BLM, BRCA1, BRCA2, BUB1B, CDH1, CDK12, CTNNB1, EGFR, ERBB2, ERBB3, ERBB4, ERCC2, ERCC6, EZH2, FANCA, FANCB, FANCG, FANCI, FANCM, FGFR2, HNF1A, JAK2, MAP2K1, MAP2K4, MAP3K1, MET, MLH1, MLH3, MRE11, MUTYH, NBN, NFKBIA, NTRK1, PALB2, PIK3CA, PIK3CG, PIK3R1, PMS2, PRKDC, PTEN, RAD50, RAD51B, RAD51D, RB1, RECQL4, RET, SMARCA4, SPOP, TNFAIP3, TP53, TSC1, TSC2, WRN, XPC
